Paper: PMC8878573
Gene lists read by software from the paper's tables and supplementary files (Rummagene). Names were converted to human gene symbols, whatever the organism studied; row order is not kept.

Column: viruses-14-00224.nxml--Gene
Caption: Master Mix (Thermo Fisher Scientific, Waltham, MA, USA) and designed primers for specific targets (**Table 1**)  Primers used to quantify mRNA expression of swine-specific proinflammatory markers in STECsβ-actinIP-10CXCL9TNF-αIFN-βIFN-γDDX58CCL5IL-1βIL-4IL-6IL-8IL-10
Genes (7): IL6, RIGI, CXCL10, CCL5, CXCL9, IL10, IL4
